Source: Rummagene, which extracts columns of genes from supplementary tables. Genes are given as human symbols even where the study used another organism, and not in the table's order.

Genes (8): GSDMB, HLA-A, ISCU, NQO1, PARP4, VWA3A, ZNF717, ZNF761
Column: tlcr-10-03-1327.nxml--Gene

Paper: PMC8044482
